Source: Rummagene, which extracts columns of genes from supplementary tables. Genes are given as human symbols even where the study used another organism, and not in the table's order.

Genes (11): JAK1 JAK2 JAK3 STAT1 STAT2 STAT3 STAT4 STAT5A STAT5B STAT6 TYK2
Column: v319.xml-Table_1-Molecule

Paper: PMC10615875
